Paper: PMC4208842
Gene lists read by software from the paper's tables and supplementary files (Rummagene). Names were converted to human gene symbols, whatever the organism studied; row order is not kept.

Column: pone.0111305.s002.docx-0-Cytokine_pg_ml; pone.0111305.s002.docx-1-Cytokine_pg_ml; pone.0111305.s002.docx-2-Cytokine_pg_ml; pone.0111305.s002.docx-3-Cytokine_pg_ml; pone.0111305.s002.docx-4-Cytokine_pg_ml; and 3 more
Caption: Table S3, Table S4, Table S5, Table S6, Table S7 and Table S8 in **File S1**  Supporting tables. Table S1, Comparison of cytokine profile of CHIKV IgM negative versus IgM positive in acute Cases (N = 23). Table S2, Comparison of cytokine profile of CHIKV IgG negative versus IgG positive in acute cases (N = 23). Table S3, Comparison of cytokine profile of CHIKV IgM &/or IgG negative versus IgM &/or IgG positive in acute cases (N = 23). Table S4, Comparison of cytokine profile of CHIKV IgM negative versus IgM positive in subacute cases. Table S5, Comparison of cytokine profile of CHIKV IgM negative versus IgM positive in extended subacute cases. Table S6, Comparison of cytokine profile of CHIKV IgM negative versus IgM positive in recovered cases (N = 22). Table S7, Comparison of cytokine profile of CHIKV IgM negative versus IgM positive in symptomatic cases. Table S8, Comparison of cytokine profile of CHIKV IgM positive versus IgG positive in symptomatic cases. Table S9, Comparison of serological profile (frequency of positive result) and cytokine profile (medians) of symptomatic cases (N = 110) and recovered cases (N = 22) of CHIKV with illness within one month duration between age groups. Table S10, Comparison of cytokine profile of anti CHIKV seropositive (IgM and/or IgG) versus seronegative (IgM and IgG) in symptomatic cases.(DOCX)  Click here for additional data file
Genes (6): IL10 IL13 CCL2 IL1B IL4 IL6
